Gene lists read by software from the paper's tables and supplementary files (Rummagene). Names were converted to human gene symbols, whatever the organism studied; row order is not kept.

Genes (172): ABR, ADAMTS17, ADAP1, ADCYAP1, ADGRL3, ADRB3, AKR1B15, AKR7L, ALPI, ALPL, AMER1, ARFIP1, ARHGEF38, ARL14EP, ARNT2, ATP8A2, B3GNT3, B4GALNT2, BCOR, C1QTNF9, CACNA1E, CACNB2, CAPN8, CARMIL1, CCDC66, CCL25, CD209, CELF1, CELF4, CFAP206, CFAP300, CFAP74, CHN2, CLIC6, CPEB4, CPLX2, CRIM1, CRX, CTDP1, CYP2E1, CYP4V2, CYREN, DEFB115, DENND2B, DENND6B, DGKD, DLG4, DNM3, DRAXIN, DYNC1I1, ERCC3, ETF1, ETV1, EYA4, FBXO31, FZD5, GFPT2, GSTM1, GSTM5, GTF2IRD1, H6PD, HDAC4, HLA-DQA1, HLA-DQB1, HLA-DRB1, HLA-DRB5, HLX, HOXB7, HOXC4, HTR2C, IGSF21, IL17C, INAVA, INPP5B, IQSEC2, IRF6, JPH3, KANK1, KCNQ5, KLC3, LCE1C, LCLAT1, LGALS8, LHX6, LIN28A, LMX1A, LPAR1, LRP1B, MAPKAPK2, MCM2, MRI1, MTERF1, MTLN, MTUS1, MUC4, MYOM1, MYRF, MYT1L, NAT16, NCAPH, NDUFAF1, NRG1, NRXN3, NTM, NUP35, NWD2, NYAP2, OPCML, OR51A2, OSBPL3, OXCT1, PCDHA1, PCDHA4, PCDHB12, PCDHB15, PCDHB16, PCDHGA9, PCNX1, PDXK, PEX14, PGGHG, PIEZO2, PIWIL1, PKD1L1, PPP4R2, PRAMEF5, PRG2, PRKAG3, PRR12, PRR5, PTPRN2, PYCR3, RAB3IL1, RADIL, RELN, RFPL2, RHD, RPH3AL, RUNX3, S100A14, SDK1, SDK2, SEPTIN10, SH2B2, SH3KBP1, SIAH3, SLC15A5, SLC17A9, SLC24A2, SLC35F3, SLC35F4, SLC36A3, SNTG1, SNTG2, SSUH2, ST6GALNAC5, STK38L, SYCP2L, TACSTD2, TBC1D3H, TENM4, TMEM140, TMEM156, TMEM9B, TPPP, TREML4, USP6NL, WDR25, YWHAG, ZDHHC22, ZFHX4, ZNF200
Column: JCSM-11-1548-s005.xlsx-A-Gene_Symbol
Caption: both genetic and methylation scores are presented in Table 3 (complete results in Table **S4**)  Table S4. Supporting information  Click here for additional data file

Genes (5): CD209, HLA-DQA1, HLA-DQB1, HLA-DRB1, HLA-DRB5
Column: JCSM-11-1548-s005.xlsx-C-Gene_Symbol
Caption: both genetic and methylation scores are presented in Table 3 (complete results in Table **S4**)  Table S4. Supporting information  Click here for additional data file

Genes (5): HLA-DQA1, HLA-DQB1, HLA-DRB1, HLA-DRB5, PRG2
Column: JCSM-11-1548-s005.xlsx-E-Gene_Symbol; JCSM-11-1548-s005.xlsx-E-Gene_name
Caption: both genetic and methylation scores are presented in Table 3 (complete results in Table **S4**)  Table S4. Supporting information  Click here for additional data file

Genes (107): ADAMTS17, ADGRL3, ADRB3, AKR1B15, ALPI, AMER1, ARHGEF38, ARL14EP, ARNT2, ATP8A2, B3GNT3, C1QTNF9, CACNA1E, CAPN8, CARMIL1, CCL25, CELF1, CFAP206, CFAP300, CFAP74, CHN2, CLIC6, CPEB4, CPLX2, CRIM1, CRX, CYP2E1, CYP4V2, DEFB115, DGKD, DRAXIN, ERCC3, FZD5, GFPT2, GSTM5, H6PD, HDAC4, HLA-DQA1, HLA-DQB1, HLA-DRB1, HLA-DRB5, HLX, HOXB7, HOXC4, HTR2C, IGSF21, IL17C, IRF6, JPH3, KANK1, KLC3, LCE1C, LIN28A, LRP1B, MTERF1, MTLN, MYT1L, NAT16, NCAPH, NDUFAF1, NRXN3, NTM, NUP35, NWD2, NYAP2, OPCML, OR51A2, OXCT1, PCDHB12, PCDHB15, PCDHB16, PDXK, PEX14, PGGHG, PIEZO2, PIWIL1, PPP4R2, PRAMEF5, PRG2, PRKAG3, PRR12, PYCR3, RAB3IL1, RADIL, RPH3AL, S100A14, SDK2, SH2B2, SH3KBP1, SIAH3, SLC15A5, SLC17A9, SLC35F3, SNTG2, SSUH2, ST6GALNAC5, STK38L, SYCP2L, TACSTD2, TENM4, TMEM140, TPPP, TREML4, USP6NL, YWHAG, ZDHHC22, ZFHX4
Column: JCSM-11-1548-s004.xlsx-B-Gene_name
Caption: in 190 genes, with the PIWIL1 gene contributing most (n = 4) CpGs (Table **S3A**)  Table S3. Supporting information  Click here for additional data file

Genes (171): ABR, ADAMTS17, ADAP1, ADCYAP1, ADGRL3, ADRB3, AKR1B15, AKR7L, ALPI, ALPL, AMER1, ARFIP1, ARHGEF38, ARL14EP, ARNT2, ATP8A2, B3GNT3, B4GALNT2, BCOR, C1QTNF9, CACNA1E, CACNB2, CAPN8, CARMIL1, CCDC66, CCL25, CD209, CELF1, CELF4, CFAP206, CFAP300, CFAP74, CHN2, CLIC6, CPEB4, CPLX2, CRIM1, CRX, CTDP1, CYP2E1, CYP4V2, CYREN, DEFB115, DENND2B, DENND6B, DGKD, DLG4, DNM3, DRAXIN, DYNC1I1, ERCC3, ETF1, ETV1, EYA4, FBXO31, FZD5, GFPT2, GSTM1, GSTM5, GTF2IRD1, H6PD, HDAC4, HLA-DQA1, HLA-DQB1, HLA-DRB1, HLA-DRB5, HLX, HOXB7, HOXC4, HTR2C, IGSF21, IL17C, INAVA, INPP5B, IQSEC2, IRF6, JPH3, KANK1, KCNQ5, KLC3, LCE1C, LCLAT1, LGALS8, LHX6, LIN28A, LMX1A, LPAR1, LRP1B, MAPKAPK2, MCM2, MRI1, MTERF1, MTLN, MTUS1, MUC4, MYOM1, MYRF, MYT1L, NAT16, NCAPH, NDUFAF1, NRG1, NRXN3, NTM, NUP35, NWD2, NYAP2, OPCML, OR51A2, OSBPL3, OXCT1, PCDHA1, PCDHA4, PCDHB12, PCDHB15, PCDHB16, PCDHGA9, PCNX1, PDXK, PEX14, PGGHG, PIEZO2, PIWIL1, PKD1L1, PPP4R2, PRAMEF5, PRG2, PRKAG3, PRR12, PRR5, PTPRN2, PYCR3, RAB3IL1, RADIL, RELN, RFPL2, RHD, RPH3AL, RUNX3, S100A14, SDK1, SDK2, SH2B2, SH3KBP1, SIAH3, SLC15A5, SLC17A9, SLC24A2, SLC35F3, SLC35F4, SLC36A3, SNTG1, SNTG2, SSUH2, ST6GALNAC5, STK38L, SYCP2L, TACSTD2, TBC1D3H, TENM4, TMEM140, TMEM156, TMEM9B, TPPP, TREML4, USP6NL, WDR25, YWHAG, ZDHHC22, ZFHX4, ZNF200
Column: JCSM-11-1548-s004.xlsx-B-Gene_Symbol
Caption: in 190 genes, with the PIWIL1 gene contributing most (n = 4) CpGs (Table **S3A**)  Table S3. Supporting information  Click here for additional data file

Genes (22): ADAMTS17, ALPL, CRIM1, DGKD, DNM3, ETF1, ETV1, EYA4, GFPT2, GTF2IRD1, HDAC4, HTR2C, INAVA, INPP5B, LHX6, LMX1A, OPCML, PKD1L1, PTPRN2, SH3KBP1, STK38L, ZFHX4
Column: JCSM-11-1548-s007.xlsx-B-Data_in_the_study_of_Turner_et_al
Caption: was used to measure biceps brachii (BB) thickness (THKBB) on the dominant side (Figure **S1a**)  Figure S1. Ultrasound images of the upper arm and the thigh. a. Ultrasound image of the upper arm (Sagittal); b. Ultrasound image of the thigh (cross‐sectional)  Click here for additional data file

Paper: PMC7749602
